Gene lists read by software from the paper's tables and supplementary files (Rummagene). Names were converted to human gene symbols, whatever the organism studied; row order is not kept.

Genes (29): ACAT2 ATG16L1 CAPN10 CEP43 COL6A3 D2HGDH ERMARD IFT54 IGF2R KIF1A LPA MLPH MPC1 NDUFA10 PDCD1 PDE10A PER2 PLG PNLDC1 PRKN RNASET2 RSPH3 SAG SMOC2 SOD2 TBP TBXT THBS2 TWIST2
Column: 12887_2023_Article_4368.nxml--CNV
Caption: The genes in the CNVs with OMIM numberschr2:g.232963568_24305260delATG16L1CAPN10COL6A3D2HGDHKIF1AMLPHNDUFA10PDCD1PER2SAGTRAF3IP1TWIST2chr6:g.158730978_170930050dupERMARDIGF2RLPAMPC1PDE10APLGPRKNRNASET2RSPH3SMOC2SOD2TBPTBXTTHBS2ACAT2PNLDC1CEP43

Paper: PMC10664609
